Paper: PMC9284388
Gene lists read by software from the paper's tables and supplementary files (Rummagene). Names were converted to human gene symbols, whatever the organism studied; row order is not kept.

Column: mmc10.xlsx-protein_expression-Feature
Caption: Supplementary data 10
Genes (107): CCNB1, DVL3, PDK1, SNAI1, ANXA7, BRAF, ITGA2, BRD4, FOXM1, MAPK3, ACVRL1, IRF1, GAB2, EIF4EBP1, FN1, SCD, STK11, SERPINE1, FOXO3, BRCA2, G6PD, COL6A1, EPPK1, CCND1, PRKCA, ABL1, RAB25, BCL2L1, TIGAR, CDH3, PRKAA1, RICTOR, GATA3, MRE11, SETD2, ACACB, YBX1, ERBB2, NRAS, PARP1, JAK2, ERRFI1, SMAD1, PECAM1, ANXA1, YWHAB, CDH2, CDK1, DPP4, SMAD4, MSH2, SQSTM1, EIF4E, BAX, DIRAS3, COPS5, PDCD4, STMN1, DIABLO, CTNNA1, NRG1, EIF4G1, ADAR, RPTOR, BCL2, YWHAZ, BID, ACACA, AR, PXN, SYK, CTNNB1, MTOR, SRSF1, CASP7, STAT5A, COG3, TSC1, LCK, WWTR1, PIK3CA, CCNE1, XRCC5, CDH1, TFRC, ASNS, BAD, BCL2A1, ARAF, RB1, NF2, YWHAE, MYH9, MAPK9, IGFBP2, HSPA1A, EGFR, CHEK1, IRS1, ERCC1, GAPDH, MYH11, SMAD3, PGR, RAD50, TP53, BCL2L11
